Paper: PMC7768900
Gene lists read by software from the paper's tables and supplementary files (Rummagene). Names were converted to human gene symbols, whatever the organism studied; row order is not kept.

Column: fphar-11-558471.nxml--ID
Caption: (Li and Zhang, 2013). Therefore, we collected 86 candidate compounds (Tables 2, 3) and 10**5**  Potential protein targets of representative active compounds in WFC against PLGCMAPK1ALOX5MIFCOMTPTGS2IL1BIFNGIL4HBEGFCASP3AKT1RB1MAPK14NFE2L2CYP1A1PRKCBPKMVEGFAMMP9RBL2CYCSCCKDPP4PPARGPPARANQO1GHSRBCL6TP53G6PDCD80HMOX1SOAT1CDK2CDK4NOTCH1FASLGCYP3A4NOS2NOS1MAPK8PARP1SIRT1CYP1B1MCL1PIM1ACEHIF1A
Genes (9): C2, C6, C12orf57, C3, SUPT20H, C5, C7, C4A, C9

Column: fphar-11-558471.nxml--Short_name_of_protein
Genes (48): MAPK8, CCK, COMT, CYCS, IL4, IFNG, PPARA, NOS1, GHSR, HBEGF, RBL2, RB1, CYP3A4, PPARG, NFE2L2, MIF, PTGS2, BCL6, ACE, VEGFA, CYP1A1, HIF1A, CDK2, MAPK14, HMOX1, PKM, DPP4, PARP1, AKT1, NOS2, G6PD, ALOX5, MAPK1, SOAT1, CDK4, PRKCB, CYP1B1, PIM1, MCL1, IL1B, CASP3, SIRT1, FASLG, NQO1, TP53, MMP9, NOTCH1, CD80
